Gene lists read by software from the paper's tables and supplementary files (Rummagene). Names were converted to human gene symbols, whatever the organism studied; row order is not kept.

Genes (217): ABHD14A ACE ADAM10 ADAM7 ADGRF1 AKR1A1 ALB ALDH1A1 ALDOA ALPL ANG ANXA11 ANXA5 ANXA6 ANXA7 ANXA8 APP ARHGDIB ARL15 ASAH1 B3GAT3 B3GNT3 B4GALNT3 B4GALT1 B4GALT4 BAIAP2 BASP1 BPI BSG BTD C3 CALU CAPN5 CD59 CDH1 CES5A CFD CFH CFL1 CLDN23 CLSTN1 CLU COL18A1 CP CPE CREG1 CTSA CTSB CTSC CTSH CTSL CTSV CYBRD1 DBI DDT DEFB1 DEFB112 DEFB129 DNAJC3 DPP4 DPP7 DSC2 EDDM13 EDIL3 EGF ELSPBP1 ENPP3 ENTPD6 EPS8 ERP44 EZR FAM3C FBLN1 FCGBP FN1 FOLR2 FUCA1 FUCA2 GALNT6 GANAB GAS6 GCNT1 GDI2 GGT1 GLA GLB1 GLCE GLIPR1L1 GLIPR2 GNAI3 GNB2 GP2 GPRC5C GRN GSN HBB HEXB HPRT1 HSP90AA1 HSPA13 HSPA5 HSPA8 IDUA IL17D ITIH2 ITIH4 ITM2B KNG1 KRAS KRT1 KRT10 KRT18 KRT5 LAMA5 LAMC2 LCN9 LGALS3 LGALS3BP LGMN LIPA LMAN1 LTF MAN2B2 MFGE8 MGAT1 MGAT2 MGAT5 MIF MME MMP2 MOGS MSMB MSN MUC1 MUC20 MUC4 MUC5AC MUC5B MUC6 NAGA NEU1 NHERF1 NPC2 NUCB1 NUCB2 OS9 P4HB PACSIN3 PAK3 PARK7 PCBD1 PDCD6IP PDZK1 PEBP1 PEBP4 PGAM1 PGK1 PHGDH PIGR PKM PLBD2 PLS3 PPIB PPM1L PRADC1 PRDX4 PROM2 PROS1 PRSS8 PSAP QPCT RAB35 RAB7A RAC1 RDX RHOA RNASE12 RNASE9 RRAS SDCBP SDF4 SEMA3C SERPINA1 SERPINA6 SERPIND1 SERPINI1 SH3BGRL3 SHISA4 SLC3A2 SLC44A2 SMIM22 SMPD1 SNED1 SOD1 SORL1 SPACA4 SPINK13 ST3GAL1 ST6GALNAC1 STX12 STX3 SYPL1 TAGLN2 TCN2 TEX101 THBS1 TIMP2 TMC4 TMPRSS2 TOR1AIP2 TPP1 UXS1 VAMP8 VAT1 VTN YWHAZ ZG16B
Column: ANDR-14-555-s003.xlsx-Table_S11-Unnamed_3

Genes (1055): AAK1 AAMDC AARSD1 ABCB5 ABHD14A ABHD14B ABHD17A ABI1 ABLIM1 ACAT2 ACE ACO1 ACP1 ACP3 ACSL4 ACTB ACTN1 ACTN4 ACTR2 ACTR3 ACY1 ACYP1 ADA ADAM10 ADAM28 ADAM29 ADAM32 ADAM7 ADAM9 ADCY3 ADGRE5 ADGRF1 ADGRG2 ADH5 AFAP1L2 AFDN AGRN AHCYL1 AHNAK AIDA AK1 AKR1A1 AKR1B1 AKR7A2 ALAD ALB ALDH1A1 ALDH1A3 ALDH7A1 ALDH9A1 ALDOA ALDOC ALPL AMOT ANG ANO1 ANO6 ANXA1 ANXA11 ANXA2 ANXA4 ANXA5 ANXA6 ANXA7 ANXA8 AP1B1 AP1M2 AP2A1 AP2B1 AP2S1 APEH APIP APLP2 APOA1 APOB APP AQP2 ARAF ARF4 ARF6 ARFIP1 ARHGAP12 ARHGAP17 ARHGAP18 ARHGAP27 ARHGDIA ARHGDIB ARL13B ARL15 ARL3 ARPC1B ARPC2 ARPC3 ARPC5 ARPC5L ARPIN ARRB1 ARRDC1 ASRGL1 ASS1 ATIC ATOX1 ATP11A ATP13A4 ATP13A5 ATP1B1 ATP6V0A1 ATP6V0D1 ATP6V1A ATP6V1B2 ATP6V1E1 ATP6V1G1 ATP6V1H ATP8B1 ATP9A ATRN AZGP1 B3GNT3 B3GNT7 B3GNT8 B4GALNT3 B4GALT1 B4GALT4 BAIAP2 BAIAP2L1 BANF1 BASP1 BCAM BCAS1 BCAT2 BCR BDH2 BIN1 BLMH BLVRA BLVRB BPNT1 BROX BSG BSPRY BST2 BTD BZW1 C3 CAB39 CAB39L CALR3 CAND1 CAP1 CAPG CAPN1 CAPN5 CAPN7 CAPNS1 CAPS CAPZB CARHSP1 CASP3 CASP6 CC2D1A CC2D1B CCDC6 CCM2 CCNY CCS CCT3 CCT4 CCT5 CCT8 CD151 CD2AP CD44 CD47 CD59 CD63 CD72 CD82 CDC37 CDC42 CDC50A CDC50B CDH1 CDSN CEACAM20 CES5A CFD CFL1 CHMP1A CHMP2A CHMP2B CHMP3 CHMP4A CHMP4B CHMP4C CHMP5 CHMP6 CHP1 CIB1 CKB CLDN23 CLDN3 CLIC1 CLIC3 CLIC4 CLINT1 CLPSL2 CLSTN1 CLTC CLU CMBL CMPK1 CMTM2 CNBP CNDP1 CNDP2 CNNM3 CNP COBLL1 COL18A1 COPA COPB1 CORO1B COTL1 CP CPE CPNE1 CRB3 CREG1 CRIP2 CRISP1 CRISP2 CRKL CRYM CRYZ CSAD CSE1L CSK CSNK1G2 CSNK1G3 CSRP1 CSRP2 CST11 CTBS CTH CTNNA1 CTSA CTSB CTSC CTSF CTSH CTSL CTSV CTTN CYBRD1 CYFIP1 CYSTM1 DAAM1 DAB2 DAG1 DBI DBN1 DBNL DCPH1 DDAH2 DDI2 DDT DDX1 DEF6 DEFB1 DEFB112 DEFB128 DEFB129 DENND6B DENR DIP2B DIP2C DIS3L2 DLGAP4 DNAJA1 DNAJA2 DNAJA4 DNAJB1 DNAJB2 DNAJB6 DNAJC3 DNAJC5 DNASE1L1 DNM2 DNPEP DOCK9 DOP1B DPP3 DPP4 DRG1 DSC2 DSG1 DSP DSTN DYNLL2 ECHDC1 EDDM13 EDIL3 EEF1G EEF2 EFNA1 EGF EGLN1 EHD1 EHD4 EIF1 EIF2S1 EIF4E EIF4H EIF5A ELOB ELSPBP1 EMB EML2 ENO1 ENO3 ENOSF1 ENPEP ENPP1 ENPP3 ENTPD1 EPB41L4A EPN1 EPPIN EPRS1 EPS8 EPS8L2 ESD ESPN ETF1 ETHE1 EVPL EZR F11R FABP5 FAM177A1 FAM234A FAM3C FASN FBLN1 FCGBP FCSK FERMT1 FGG FHIT FIBCD1 FKBP1A FKBP3 FKBP4 FLNB FLOT1 FLVCR2 FN1 FNBP1L FOLR2 FRK FTH1 FUCA1 FUCA2 FURIN FUT8 G6PD GAB1 GALE GALK1 GALM GALNT6 GALT GANAB GAPDH GARS1 GAS6 GBE1 GCNT1 GDI1 GDI2 GDPD2 GGA1 GGCT GGT1 GINM1 GIPC2 GK5 GLA GLB1 GLIPR1L1 GLIPR2 GLO1 GLRX3 GLUL GMDS GMFB GMPPA GMPPB GNA11 GNA13 GNA14 GNAI3 GNAO1 GNAQ GNAS GNB1 GNB2 GNB4 GNG10 GNG12 GNG14 GNG5 GNG7 GNPDA1 GNPNAT1 GOLGA2 GOLGA3 GOT1 GP2 GPD1L GPRC5B GPRC5C GPX4 GPX6 GRB2 GRIN2A GRN GSN GSR GSS GSTM3 GSTO1 GSTZ1 HAAO HADH HARS1 HDDC2 HEBP1 HEXB HGS HINT1 HIP1R HK1 HMGCS1 HNRNPA2B1 HNRNPK HPCAL1 HPRT1 HRAS HSP90AA1 HSP90AB1 HSP90B1 HSPA13 HSPA2 HSPA4L HSPA5 HSPA6 HSPA8 HSPB1 HSPB6 HTATIP2 HTRA1 HYI IAH1 IDH1 IDUA IGBP1 IL17D IL1RAP ILDR1 ILK IMPA1 INPP5A IPO5 IQGAP1 IQGAP2 ISCA2 ISG15 ISOC1 IST1 ISYNA1 ITGB1 ITGB1BP1 ITGB6 ITIH4 ITM2B ITPA JUP KIF5B KRAS KRIT1 KRT1 KRT10 KRT18 KRT5 KRT8 LAMA5 LANCL1 LAP3 LASP1 LCN9 LCP1 LDHA LDHB LGALS3 LGALS3BP LGMN LIMA1 LIN7C LIPA LMTK2 LPP LRATD2 LRRC26 LRRC47 LRRC57 LSR LTF LY6K LYN LYPD4 LYPLA1 LZTFL1 MACROD1 MAN2B1 MAN2B2 MAP2K1 MAP2K2 MAPK10 MARCKSL1 MAT1A MAT2A MBLAC1 MDH1 MDP1 MEAK7 MED18 MFGE8 MGAT1 MGAT2 MGRN1 MIA3 MIF MME MMP2 MOGS MS4A14 MSMB MSN MSRA MTAP MTHFD1 MTHFR MTPN MUC1 MUC15 MUC20 MUC4 MUC5AC MUC5B MVB12A MYH9 MYO1B MYO1C MYO1D MYO1E MYO3B MYO6 NAALAD2 NAALADL1 NAGA NAGK NAPA NAPG NARS1 NCK1 NCKAP1 NCSTN NDRG2 NDRG4 NEDD8 NEMF NEU1 NF2 NHERF1 NHERF2 NHLRC2 NHSL3 NIT1 NIT2 NME2 NOTCH3 NPC2 NPEPPS NPTN NQO2 NSF NSFL1C NT5E NUCB1 NUCB2 NUDC NUDCD2 NUDT16 NUDT5 NUTF2 OLA1 OS9 OSBP OSTF1 OTUB1 OXSR1 P2RX2 P4HB PA2G4 PABPC1 PACSIN2 PACSIN3 PADI2 PAFAH1B1 PAFAH1B2 PAFAH1B3 PAG1 PAK2 PAK3 PAK4 PARD6B PARK7 PATJ PBLD PCBD1 PCBP1 PCLO PCMT1 PCTP PDAP1 PDCD10 PDCD6 PDCD6IP PDIA4 PDLIM1 PDLIM5 PDZD9 PDZK1 PDZK1IP1 PEBP1 PEBP4 PEF1 PEPD PFDN2 PFDN6 PFN1 PFN2 PGAM1 PGAM2 PGD PGK1 PGK2 PGLS PGM1 PGM2 PGM3 PGP PHACTR2 PHGDH PIK3R1 PIP4K2C PIR PITHD1 PITPNB PKD2L2 PKDREJ PKHD1L1 PKM PKN2 PLBD2 PLCB1 PLCB3 PLCB4 PLCD4 PLCL2 PLEKHF1 PLEKHF2 PLLP PLOD1 PLP2 PLS1 PLS3 PLSCR1 PMM2 PNP PNPO PODXL PPA1 PPCS PPEF1 PPIB PPIC PPID PPIH PPIL1 PPIL3 PPL PPM1A PPM1B PPM1H PPM1L PPP1CA PPP1CB PPP1R16A PPP1R7 PPP2R1A PPP2R5E PPT1 PRDX1 PRDX2 PRDX4 PRDX5 PRKAA1 PRKAB1 PRKAR1A PRKAR2A PRKCD PRKCE PROCR PROKR1 PROM2 PROS1 PROSER2 PRPS2 PRSS8 PSAP PSAT1 PSEN1 PSMA1 PSMA4 PSMB1 PSMB2 PSMD5 PSMD9 PSME1 PSMF1 PTCHD3 PTER PTGES3 PTGR1 PTGR2 PTK7 PTP4A1 PTPN11 PTPN13 PTPRJ PYCR3 PYGB QDPR QSOX1 RAB10 RAB11A RAB11B RAB11FIP1 RAB11FIP2 RAB13 RAB14 RAB1A RAB25 RAB27A RAB2A RAB33B RAB35 RAB4A RAB5A RAB5C RAB6A RAB7A RAB8A RAB8B RAB9A RABEPK RABIF RAC1 RAC3 RAD23B RALA RALB RAN RANBP1 RAP1A RAP1B RAP1GDS1 RAP2A RBBP9 RBKS RCN1 RDH14 RDX RELCH REPS2 RGN RHCG RHOA RHOB RHOC RHOF RHOG RHOT2 RHPN2 RIDA RIT1 RNASE12 RNH1 ROCK2 RPS14 RPS6 RPS6KA3 RPS8 RRAS RTCB RTN4R RUVBL1 RUVBL2 S100A10 S100A11 S100A13 S100A16 S100A6 SARS1 SBDS SCAMP2 SCAMP4 SCAMP5 SCARB1 SCIN SCPEP1 SCRN1 SCRN2 SDC2 SDC4 SDCBP SDCBP2 SDF4 SEC14L2 SEC24C SELENBP1 SEMA3C SEMA3F SEPTIN8 SERINC3 SERINC5 SERPINA1 SERPINB1 SERPINB6 SERPINI1 SH3BGRL SH3BGRL3 SH3BP2 SH3GL1 SH3GLB2 SHANK2 SHC1 SHISA4 SHTN1 SKP1 SLC11A2 SLC16A1 SLC24A2 SLC26A3 SLC2A3 SLC2A5 SLC3A1 SLC3A2 SLC44A2 SLC46A2 SLC4A8 SLC52A3 SLC5A1 SLC5A6 SLC7A3 SLC9A3 SLK SMAD1 SMPDL3B SMS SNAP23 SNAP29 SND1 SNF8 SNX1 SNX12 SNX18 SNX2 SNX3 SNX5 SNX9 SOD1 SORBS2 SORD SORT1 SPACA4 SPAG11B SPAST SPEG SPHK1 SPINK13 SPP1 SPR SPTBN1 SRC SRI ST13 STAMBP STARD10 STEAP4 STIP1 STK24 STK25 STRADA STUB1 STX12 STX3 STX7 STXBP1 STXBP2 STXBP6 SYPL1 SYTL4 TACSTD2 TAGLN2 TAOK1 TAOK3 TARS1 TBC1D10A TBC1D10B TBC1D24 TBCA TBCB TCN2 TCP1 TEDC1 TES TEX54 TFG THBS1 TIMP1 TIMP2 TJP2 TKFC TKT TLN1 TM4SF1 TMBIM1 TMC4 TMC5 TMEM100 TMEM190 TMEM202 TMEM238 TMEM59 TMOD3 TMPRSS2 TMPRSS4 TOM1 TOM1L1 TOM1L2 TOR1AIP2 TPI1 TPK1 TPM1 TPM3 TPM4 TPP1 TPPP2 TRAP1 TRIO TRIP10 TRIP6 TRMT112 TRPC3 TSPAN7 TSTD1 TTC38 TUBA4A TUBB TWF1 TWF2 TXNDC17 TXNL1 UBA1 UBA5 UBE2D2 UBE2D3 UBE2K UBE2L3 UBE2M UBE2NL UBE2V1 UBE2V2 UBE2Z UBL3 UBL5 UBTD1 UCHL3 UFC1 UFM1 UGDH UGP2 UMPS UNC93A UROD USP14 USP5 USP8 VAMP3 VAMP8 VAT1 VBP1 VCL VCP VIL1 VILL VPS25 VPS26A VPS28 VPS35 VPS36 VPS37B VPS37C VPS37D VPS4A VPS4B VTA1 VTN WARS1 WASF2 WASL WBP2 WDR1 WDR20 WDR77 WIPF2 XPNPEP1 YAP1 YARS1 YES1 YKT6 YWHAB YWHAE YWHAG YWHAH YWHAQ YWHAZ ZAN ZDHHC20 ZG16B ZNF624 ZNRF2
Column: ANDR-14-555-s003.xlsx-Table_S12-Unnamed_3

Genes (53): ACE AKR1A1 ANXA6 ANXA7 ANXA8 ARHGDIB ARL15 BPI CAPN5 CLDN23 DPP7 EDDM13 ENTPD6 ERP44 GLIPR1L1 GNAI3 GNB2 HSP90AA1 ITIH2 KNG1 KRAS LAMC2 LCN9 MGAT5 MUC6 PDZK1 PEBP4 PGAM1 PGK1 PHGDH PIGR PRADC1 RAB35 RAB7A RNASE9 RRAS SERPINA1 SERPINA6 SERPIND1 SHISA4 SLC3A2 SMIM22 SMPD1 SNED1 SORL1 SPACA4 ST3GAL1 ST6GALNAC1 SYPL1 TEX101 TMC4 UXS1 VAMP8
Column: ANDR-14-555-s003.xlsx-Table_S13-Unnamed_4

Genes (10): ADGRE5 CD72 DCPH1 DOP1B EGLN1 FGG FLVCR2 NEMF PLCD4 TRIP6
Column: ANDR-14-555-s003.xlsx-Table_S14-Unnamed_3

Genes (164): ABHD14A ADAM10 ADAM7 ADGRF1 ALB ALDH1A1 ALDOA ALPL ANG ANXA11 ANXA5 APP ASAH1 B3GAT3 B3GNT3 B4GALNT3 B4GALT1 B4GALT4 BAIAP2 BASP1 BSG BTD C3 CALU CD59 CDH1 CES5A CFD CFH CFL1 CLSTN1 CLU COL18A1 CP CPE CREG1 CTSA CTSB CTSC CTSH CTSL CTSV CYBRD1 DBI DDT DEFB1 DEFB112 DEFB129 DNAJC3 DPP4 DSC2 EDIL3 EGF ELSPBP1 ENPP3 EPS8 EZR FAM3C FBLN1 FCGBP FN1 FOLR2 FUCA1 FUCA2 GALNT6 GANAB GAS6 GCNT1 GDI2 GGT1 GLA GLB1 GLCE GLIPR2 GP2 GPRC5C GRN GSN HBB HEXB HPRT1 HSPA13 HSPA5 HSPA8 IDUA IL17D ITIH4 ITM2B KRT1 KRT10 KRT18 KRT5 LAMA5 LGALS3 LGALS3BP LGMN LIPA LMAN1 LTF MAN2B2 MFGE8 MGAT1 MGAT2 MIF MME MMP2 MOGS MSMB MSN MUC1 MUC20 MUC4 MUC5AC MUC5B NAGA NEU1 NHERF1 NPC2 NUCB1 NUCB2 OS9 P4HB PACSIN3 PAK3 PARK7 PCBD1 PDCD6IP PEBP1 PKM PLBD2 PLS3 PPIB PPM1L PRDX4 PROM2 PROS1 PRSS8 PSAP QPCT RAC1 RDX RHOA RNASE12 SDCBP SDF4 SEMA3C SERPINI1 SH3BGRL3 SLC44A2 SOD1 SPINK13 STX12 STX3 TAGLN2 TCN2 THBS1 TIMP2 TMPRSS2 TOR1AIP2 TPP1 VAT1 VTN YWHAZ ZG16B
Column: ANDR-14-555-s003.xlsx-Table_S15-Unnamed_2

Genes (1045): AAK1 AAMDC AARSD1 ABCB5 ABHD14A ABHD14B ABHD17A ABI1 ABLIM1 ACAT2 ACE ACO1 ACP1 ACP3 ACSL4 ACTB ACTN1 ACTN4 ACTR2 ACTR3 ACY1 ACYP1 ADA ADAM10 ADAM28 ADAM29 ADAM32 ADAM7 ADAM9 ADCY3 ADGRF1 ADGRG2 ADH5 AFAP1L2 AFDN AGRN AHCYL1 AHNAK AIDA AK1 AKR1A1 AKR1B1 AKR7A2 ALAD ALB ALDH1A1 ALDH1A3 ALDH7A1 ALDH9A1 ALDOA ALDOC ALPL AMOT ANG ANO1 ANO6 ANXA1 ANXA11 ANXA2 ANXA4 ANXA5 ANXA6 ANXA7 ANXA8 AP1B1 AP1M2 AP2A1 AP2B1 AP2S1 APEH APIP APLP2 APOA1 APOB APP AQP2 ARAF ARF4 ARF6 ARFIP1 ARHGAP12 ARHGAP17 ARHGAP18 ARHGAP27 ARHGDIA ARHGDIB ARL13B ARL15 ARL3 ARPC1B ARPC2 ARPC3 ARPC5 ARPC5L ARPIN ARRB1 ARRDC1 ASRGL1 ASS1 ATIC ATOX1 ATP11A ATP13A4 ATP13A5 ATP1B1 ATP6V0A1 ATP6V0D1 ATP6V1A ATP6V1B2 ATP6V1E1 ATP6V1G1 ATP6V1H ATP8B1 ATP9A ATRN AZGP1 B3GNT3 B3GNT7 B3GNT8 B4GALNT3 B4GALT1 B4GALT4 BAIAP2 BAIAP2L1 BANF1 BASP1 BCAM BCAS1 BCAT2 BCR BDH2 BIN1 BLMH BLVRA BLVRB BPNT1 BROX BSG BSPRY BST2 BTD BZW1 C3 CAB39 CAB39L CALR3 CAND1 CAP1 CAPG CAPN1 CAPN5 CAPN7 CAPNS1 CAPS CAPZB CARHSP1 CASP3 CASP6 CC2D1A CC2D1B CCDC6 CCM2 CCNY CCS CCT3 CCT4 CCT5 CCT8 CD151 CD2AP CD44 CD47 CD59 CD63 CD82 CDC37 CDC42 CDC50A CDC50B CDH1 CDSN CEACAM20 CES5A CFD CFL1 CHMP1A CHMP2A CHMP2B CHMP3 CHMP4A CHMP4B CHMP4C CHMP5 CHMP6 CHP1 CIB1 CKB CLDN23 CLDN3 CLIC1 CLIC3 CLIC4 CLINT1 CLPSL2 CLSTN1 CLTC CLU CMBL CMPK1 CMTM2 CNBP CNDP1 CNDP2 CNNM3 CNP COBLL1 COL18A1 COPA COPB1 CORO1B COTL1 CP CPE CPNE1 CRB3 CREG1 CRIP2 CRISP1 CRISP2 CRKL CRYM CRYZ CSAD CSE1L CSK CSNK1G2 CSNK1G3 CSRP1 CSRP2 CST11 CTBS CTH CTNNA1 CTSA CTSB CTSC CTSF CTSH CTSL CTSV CTTN CYBRD1 CYFIP1 CYSTM1 DAAM1 DAB2 DAG1 DBI DBN1 DBNL DDAH2 DDI2 DDT DDX1 DEF6 DEFB1 DEFB112 DEFB128 DEFB129 DENND6B DENR DIP2B DIP2C DIS3L2 DLGAP4 DNAJA1 DNAJA2 DNAJA4 DNAJB1 DNAJB2 DNAJB6 DNAJC3 DNAJC5 DNASE1L1 DNM2 DNPEP DOCK9 DPP3 DPP4 DRG1 DSC2 DSG1 DSP DSTN DYNLL2 ECHDC1 EDDM13 EDIL3 EEF1G EEF2 EFNA1 EGF EHD1 EHD4 EIF1 EIF2S1 EIF4E EIF4H EIF5A ELOB ELSPBP1 EMB EML2 ENO1 ENO3 ENOSF1 ENPEP ENPP1 ENPP3 ENTPD1 EPB41L4A EPN1 EPPIN EPRS1 EPS8 EPS8L2 ESD ESPN ETF1 ETHE1 EVPL EZR F11R FABP5 FAM177A1 FAM234A FAM3C FASN FBLN1 FCGBP FCSK FERMT1 FHIT FIBCD1 FKBP1A FKBP3 FKBP4 FLNB FLOT1 FN1 FNBP1L FOLR2 FRK FTH1 FUCA1 FUCA2 FURIN FUT8 G6PD GAB1 GALE GALK1 GALM GALNT6 GALT GANAB GAPDH GARS1 GAS6 GBE1 GCNT1 GDI1 GDI2 GDPD2 GGA1 GGCT GGT1 GINM1 GIPC2 GK5 GLA GLB1 GLIPR1L1 GLIPR2 GLO1 GLRX3 GLUL GMDS GMFB GMPPA GMPPB GNA11 GNA13 GNA14 GNAI3 GNAO1 GNAQ GNAS GNB1 GNB2 GNB4 GNG10 GNG12 GNG14 GNG5 GNG7 GNPDA1 GNPNAT1 GOLGA2 GOLGA3 GOT1 GP2 GPD1L GPRC5B GPRC5C GPX4 GPX6 GRB2 GRIN2A GRN GSN GSR GSS GSTM3 GSTO1 GSTZ1 HAAO HADH HARS1 HDDC2 HEBP1 HEXB HGS HINT1 HIP1R HK1 HMGCS1 HNRNPA2B1 HNRNPK HPCAL1 HPRT1 HRAS HSP90AA1 HSP90AB1 HSP90B1 HSPA13 HSPA2 HSPA4L HSPA5 HSPA6 HSPA8 HSPB1 HSPB6 HTATIP2 HTRA1 HYI IAH1 IDH1 IDUA IGBP1 IL17D IL1RAP ILDR1 ILK IMPA1 INPP5A IPO5 IQGAP1 IQGAP2 ISCA2 ISG15 ISOC1 IST1 ISYNA1 ITGB1 ITGB1BP1 ITGB6 ITIH4 ITM2B ITPA JUP KIF5B KRAS KRIT1 KRT1 KRT10 KRT18 KRT5 KRT8 LAMA5 LANCL1 LAP3 LASP1 LCN9 LCP1 LDHA LDHB LGALS3 LGALS3BP LGMN LIMA1 LIN7C LIPA LMTK2 LPP LRATD2 LRRC26 LRRC47 LRRC57 LSR LTF LY6K LYN LYPD4 LYPLA1 LZTFL1 MACROD1 MAN2B1 MAN2B2 MAP2K1 MAP2K2 MAPK10 MARCKSL1 MAT1A MAT2A MBLAC1 MDH1 MDP1 MEAK7 MED18 MFGE8 MGAT1 MGAT2 MGRN1 MIA3 MIF MME MMP2 MOGS MS4A14 MSMB MSN MSRA MTAP MTHFD1 MTHFR MTPN MUC1 MUC15 MUC20 MUC4 MUC5AC MUC5B MVB12A MYH9 MYO1B MYO1C MYO1D MYO1E MYO3B MYO6 NAALAD2 NAALADL1 NAGA NAGK NAPA NAPG NARS1 NCK1 NCKAP1 NCSTN NDRG2 NDRG4 NEDD8 NEU1 NF2 NHERF1 NHERF2 NHLRC2 NHSL3 NIT1 NIT2 NME2 NOTCH3 NPC2 NPEPPS NPTN NQO2 NSF NSFL1C NT5E NUCB1 NUCB2 NUDC NUDCD2 NUDT16 NUDT5 NUTF2 OLA1 OS9 OSBP OSTF1 OTUB1 OXSR1 P2RX2 P4HB PA2G4 PABPC1 PACSIN2 PACSIN3 PADI2 PAFAH1B1 PAFAH1B2 PAFAH1B3 PAG1 PAK2 PAK3 PAK4 PARD6B PARK7 PATJ PBLD PCBD1 PCBP1 PCLO PCMT1 PCTP PDAP1 PDCD10 PDCD6 PDCD6IP PDIA4 PDLIM1 PDLIM5 PDZD9 PDZK1 PDZK1IP1 PEBP1 PEBP4 PEF1 PEPD PFDN2 PFDN6 PFN1 PFN2 PGAM1 PGAM2 PGD PGK1 PGK2 PGLS PGM1 PGM2 PGM3 PGP PHACTR2 PHGDH PIK3R1 PIP4K2C PIR PITHD1 PITPNB PKD2L2 PKDREJ PKHD1L1 PKM PKN2 PLBD2 PLCB1 PLCB3 PLCB4 PLCL2 PLEKHF1 PLEKHF2 PLLP PLOD1 PLP2 PLS1 PLS3 PLSCR1 PMM2 PNP PNPO PODXL PPA1 PPCS PPEF1 PPIB PPIC PPID PPIH PPIL1 PPIL3 PPL PPM1A PPM1B PPM1H PPM1L PPP1CA PPP1CB PPP1R16A PPP1R7 PPP2R1A PPP2R5E PPT1 PRDX1 PRDX2 PRDX4 PRDX5 PRKAA1 PRKAB1 PRKAR1A PRKAR2A PRKCD PRKCE PROCR PROKR1 PROM2 PROS1 PROSER2 PRPS2 PRSS8 PSAP PSAT1 PSEN1 PSMA1 PSMA4 PSMB1 PSMB2 PSMD5 PSMD9 PSME1 PSMF1 PTCHD3 PTER PTGES3 PTGR1 PTGR2 PTK7 PTP4A1 PTPN11 PTPN13 PTPRJ PYCR3 PYGB QDPR QSOX1 RAB10 RAB11A RAB11B RAB11FIP1 RAB11FIP2 RAB13 RAB14 RAB1A RAB25 RAB27A RAB2A RAB33B RAB35 RAB4A RAB5A RAB5C RAB6A RAB7A RAB8A RAB8B RAB9A RABEPK RABIF RAC1 RAC3 RAD23B RALA RALB RAN RANBP1 RAP1A RAP1B RAP1GDS1 RAP2A RBBP9 RBKS RCN1 RDH14 RDX RELCH REPS2 RGN RHCG RHOA RHOB RHOC RHOF RHOG RHOT2 RHPN2 RIDA RIT1 RNASE12 RNH1 ROCK2 RPS14 RPS6 RPS6KA3 RPS8 RRAS RTCB RTN4R RUVBL1 RUVBL2 S100A10 S100A11 S100A13 S100A16 S100A6 SARS1 SBDS SCAMP2 SCAMP4 SCAMP5 SCARB1 SCIN SCPEP1 SCRN1 SCRN2 SDC2 SDC4 SDCBP SDCBP2 SDF4 SEC14L2 SEC24C SELENBP1 SEMA3C SEMA3F SEPTIN8 SERINC3 SERINC5 SERPINA1 SERPINB1 SERPINB6 SERPINI1 SH3BGRL SH3BGRL3 SH3BP2 SH3GL1 SH3GLB2 SHANK2 SHC1 SHISA4 SHTN1 SKP1 SLC11A2 SLC16A1 SLC24A2 SLC26A3 SLC2A3 SLC2A5 SLC3A1 SLC3A2 SLC44A2 SLC46A2 SLC4A8 SLC52A3 SLC5A1 SLC5A6 SLC7A3 SLC9A3 SLK SMAD1 SMPDL3B SMS SNAP23 SNAP29 SND1 SNF8 SNX1 SNX12 SNX18 SNX2 SNX3 SNX5 SNX9 SOD1 SORBS2 SORD SORT1 SPACA4 SPAG11B SPAST SPEG SPHK1 SPINK13 SPP1 SPR SPTBN1 SRC SRI ST13 STAMBP STARD10 STEAP4 STIP1 STK24 STK25 STRADA STUB1 STX12 STX3 STX7 STXBP1 STXBP2 STXBP6 SYPL1 SYTL4 TACSTD2 TAGLN2 TAOK1 TAOK3 TARS1 TBC1D10A TBC1D10B TBC1D24 TBCA TBCB TCN2 TCP1 TEDC1 TES TEX54 TFG THBS1 TIMP1 TIMP2 TJP2 TKFC TKT TLN1 TM4SF1 TMBIM1 TMC4 TMC5 TMEM100 TMEM190 TMEM202 TMEM238 TMEM59 TMOD3 TMPRSS2 TMPRSS4 TOM1 TOM1L1 TOM1L2 TOR1AIP2 TPI1 TPK1 TPM1 TPM3 TPM4 TPP1 TPPP2 TRAP1 TRIO TRIP10 TRMT112 TRPC3 TSPAN7 TSTD1 TTC38 TUBA4A TUBB TWF1 TWF2 TXNDC17 TXNL1 UBA1 UBA5 UBE2D2 UBE2D3 UBE2K UBE2L3 UBE2M UBE2NL UBE2V1 UBE2V2 UBE2Z UBL3 UBL5 UBTD1 UCHL3 UFC1 UFM1 UGDH UGP2 UMPS UNC93A UROD USP14 USP5 USP8 VAMP3 VAMP8 VAT1 VBP1 VCL VCP VIL1 VILL VPS25 VPS26A VPS28 VPS35 VPS36 VPS37B VPS37C VPS37D VPS4A VPS4B VTA1 VTN WARS1 WASF2 WASL WBP2 WDR1 WDR20 WDR77 WIPF2 XPNPEP1 YAP1 YARS1 YES1 YKT6 YWHAB YWHAE YWHAG YWHAH YWHAQ YWHAZ ZAN ZDHHC20 ZG16B ZNF624 ZNRF2
Column: ANDR-14-555-s003.xlsx-Table_S16-Unnamed_2

Genes (8): ADGRF1 C3 FAM3C FBLN1 FCGBP GP2 VAT1 ZG16B
Column: ANDR-14-555-s002.docx-1-Gene_name

Genes (37): APOB AQP2 BTD CORO1B CTSA CTSB DDAH2 GALK1 GNG10 HEBP1 HSP90AB1 HSPA2 HSPA4L ISOC1 MRI1 MS4A14 MUC4 MUC5AC NARS1 NCKAP1 PNRC1 PROCR PTCHD3 RAB13 RAB1A RAB5C RHPN2 RNPEP SEMA3C SLC11A2 SLC2A3 SNX18 SPHK1 SYTL1 TACSTD2 TCN2 TUBB
Column: ANDR-14-555-s002.docx-2-Gene_name

Genes (46): ACO1 ADA ADAM7 ALPL ANO6 ANXA1 ANXA5 ANXA8 ARRDC1 BAIAP2L1 BIN1 C3 CLIC3 COTL1 CYBRD1 DAG1 EDIL3 EMB ENPEP ENPP3 EPS8 FLOT1 GGT1 GINM1 GPRC5C MFGE8 MGRN1 MME MUC4 NAALAD2 NAALADL1 PDZK1 PLEKHF2 PROCR PROM2 PTK7 RBKS RHCG RPS14 SERINC3 SLC11A2 SLC26A3 SLC44A2 SORT1 TMPRSS4 VILL
Column: ANDR-14-555-s002.docx-3-Gene_name

Paper: PMC12842868 (part 3 of 3)
